Gene lists read by software from the paper's tables and supplementary files (Rummagene). Names were converted to human gene symbols, whatever the organism studied; row order is not kept.

Genes (8): BAG6, C6orf47, CLIC1, GPANK1, MSH5, PRB3, PSMD1, RPS5
Column: jmir_v20i12e10954.nxml--Index
Caption: Värmland (S1-S5) and 8 in Germany, Frankfurt (G1-G3) and Hamburg (G4-G8). As shown in **Table 2**  Overview of medical staff’s working titles and experienceS1S2S3S4S5G1G2G3G4G5G6G7G8

Paper: PMC6322916
